Source: Rummagene, which extracts columns of genes from supplementary tables. Genes are given as human symbols even where the study used another organism, and not in the table's order.

Genes (93): ABCB1, ACE, ACE2, ADAM17, ADAMTS2, ADGRV1, ADORA2B, ADRA2B, AGTR1, AKT1, ANPEP, AR, AVPR2, AXL, BACE2, BCHE, C5AR1, CA12, CA13, CALCR, CCR1, CCR5, CD19, CD209, CD28, CD38, CTRL, CTSB, CTSG, CTSL, CXCR5, CYP3A4, CYP3A5, DHODH, DPP4, EGFR, ELANE, ENPEP, F2, FABP4, FDPS, FURIN, GZMB, HAT1, HDAC2, HPD, IDO1, IL1R1, IL2RA, IL6R, ITGAM, JAK1, JAK2, KLRC1, LAG3, LAP3, MMP10, MMP11, MOK, MPO, MT-ATP8, NLRP3, NOS1, NOS2, NOS3, NR1H2, NR3C2, PARP1, PIK3CA, PIKFYVE, PLA2G1B, PLAT, PLG, PRTN3, PTPRC, RARB, REN, RORA, RPS6KA1, RYR1, SLC26A3, SLC6A19, SLC7A9, SLCO1B1, ST14, TACSTD2, TLR3, TLR4, TLR7, TMPRSS2, TOP1, TRIB3, TRRAP
Column: peerj-09-10927-s001.xlsx-Facets-Unnamed_27
Caption: Raw data of preprints posted between Jan to May 2020  Click here for additional data file

Paper: PMC7936563
